Paper: PMC9596722
Source: Rummagene, which extracts columns of genes from supplementary tables. Genes are given as human symbols even where the study used another organism, and not in the table's order.

Column: 41598_2022_Article_22507.nxml--Gene
Caption: PE and non-PE, while CLOCK transcript is significantly lower in PE without PTB (Table **4**)  Descriptive statistics of 17 candidate circadian genes’ expression levels in placenta from PE without PTB (Term-PE) vs. non-PE without PTB (Term) in GSE75010-157 datasetnARNTLARNTL2CLOCKCRY1CRY2NPAS1NPAS2NPAS3NR1D1NR1D2PER1PER2PER3RORARORBRORCTIMELESS
Genes (17): PER2 NPAS3 NPAS2 TIMELESS CRY1 BMAL2 CRY2 RORC NPAS1 CLOCK PER1 NR1D2 RORB NR1D1 RORA BMAL1 PER3
